Source: Rummagene, which extracts columns of genes from supplementary tables. Genes are given as human symbols even where the study used another organism, and not in the table's order.

Genes (10): RPS3 RPS5 RPS16 RPL36 RPL10 RPS29 RPS25 RPL13A RPL18 RPL24
Column: 41598_2025_Article_12074.nxml-Table_1-Gene_name

Paper: PMC12276228
